Paper: PMC3130692
Gene lists read by software from the paper's tables and supplementary files (Rummagene). Names were converted to human gene symbols, whatever the organism studied; row order is not kept.

Column: 1471-2105-12-205-S2.DOC-0-AAK1
Caption: [30], we could identify a statistically significant gene cluster only for deletions (p-value = 0.0**2**)  Additional file 2Additional file 2.doc. Genes Detected by the Proposed Test for Deletion  Click here for file
Genes (94): TRIP11, BCAS2, RBM14, IMPDH2, MCM7, ACP1, EIF3K, MARK3, RAN, HNRNPA3, MAGOH, CALR, PDIA3, CBR1, AFF4, DNM2, GLOD4, EMC1, EIF3A, BUB3, H1-4, CS, PKM, PGD, PPP1R13B, TPM3, NAA50, MNAT1, SET, FSCN1, RPS28, PRKCB, AK2, ANAPC7, KIR2DS2, TMX1, CSNK1G3, DUT, HYOU1, SORD, GOT1, EEF1E1, ACVR2B, HNRNPM, EPHB4, RRP12, RPL31, VDAC3, STRN4, COPS3, RPN1, CDK12, MSH6, CLU, RPA3, RHOB, PYCR2, STK24, SNRNP200, GSPT1, PFDN2, POLR1B, UBE2I, PSMD1, SDHB, TFAM, NDUFS1, TBCE, DDOST, APRT, EXOSC4, LRRC59, NUDT5, AURKA, PSMB3, TXNDC17, SACK1H, PAFAH1B2, MXRA5, WEE1, CHUK, LILRB1, MAP4K5, UGGT1, NHERF2, SHC1, PRPSAP1, GAPVD1, PSMD7, CUL2, SRRM2, ATF7IP, PDCD10, DHX9

Column: 1471-2105-12-205-S2.DOC-0-AASDHPPT
Genes (93): CSNK2A1, DYNLL1, RAB14, PKMYT1, SF3A1, CISD2, MOB1A, MCTS1, UBE2K, DDT, AFP, ARAF, PAICS, PDCD2, RPL18A, ACTB, ULK3, NUP155, CCNA1, PGK1, EZR, TPP2, DIABLO, HNRNPLL, MAPK1, GOT2, ADAM28, TANK, CUTA, CSDE1, GSTM3, NEFM, COPS6, TYK2, HYPK, TFRC, PFDN4, ANP32A, RHOC, RUVBL1, RPS29, EPRS1, SSB, TNFRSF14, MARK4, LSM14A, TMEM94, BMP2K, INPPL1, CMPK1, EIF3D, POLR1D, SUPT16H, DOK1, RANBP1, FTSJ1, MSI2, MYC, STMN1, PSMD8, VEPH1, WWC1, RBMX, GLRX3, CAMK2B, RPL32, ATP5F1A, MAP2K1, AKAP9, FBLN1, CDK13, SPEG, EIF3L, SEC11A, PSAT1, EIF1AX, NPEPPS, SLIRP, PSMD12, TRMT112, SHMT2, LILRB2, PPP2CB, PSMB4, PRKCD, TBK1, SNRPA, HNRNPC, TMEM263, PDIA4, KIR3DL1, RPN2, AURKB

Column: 1471-2105-12-205-S2.DOC-0-ABL2
Genes (95): CSNK2A2, VHL, NPM1, PSMB6, POLR1E, SIK2, PFDN5, RUVBL2, PGRMC1, FBXW11, PSMA1, SPTBN1, IARS1, RHPN2, HLA-A, PSME3, EIF3M, RCC2, SSR1, GCLM, LIMK1, UBE2L3, HPRT1, SNRPA1, CAMK2D, TAOK1, UQCRC2, LTA4H, CKMT1A, IQCH, PDCD5, CDK2, PRKCQ, TSFM, NUP43, F8, ATP5F1B, RPL22, CYB5B, TPT1, RAB1B, ANXA2, TNIK, TYROBP, STOML2, AHCY, AXIN2, DOK2, MELK, EIF3E, SEC13, TBKBP1, PSMD13, KIT, YARS1, C1QBP, MSN, RANGAP1, COPZ1, ACTN4, PDLIM1, HADHA, ARF6, DISC1, AKR1B1, DDX21, ERH, C2CD5, SYK, CNBP, PPP2R1A, HNRNPD, GPI, CCNH, SLK, MAPK14, EIF1B, TGFBR1, ADAR, PKN1, PAK4, CSF1, RPS3, MYH10, NEK11, RPL35, FYN, DYNLRB1, MAP2K2, NANS, RPS10, GLRX5, MOB4, SF3A2, BMPR1A

Column: 1471-2105-12-205-S2.DOC-0-ACACA
Genes (93): NAP1L1, RPS3A, U2AF2, HARS1, MYL12A, GDI1, CAMK2G, HLA-B, PSMA2, CSK, RPL23A, PARD3, AP2A1, BRAF, CDK4, SSR4, CNKSR2, RPS11, TIMM13, PFKL, SYMPK, TSN, RAP1B, POLR1G, AHNAK, AKR7A2, NQO2, PRKD2, PTGES3, PREP, PDCD6IP, GLUL, HNRNPF, DRG1, POLR2H, EIF4G1, ERLEC1, CSNK2B, EIF3F, HRNR, ACTR1A, ATP5F1C, LTV1, KPNA3, PKN3, GRAMD1A, MT-CO2, MCC, ELOC, TAOK3, SNRPB2, S100A11, PSMB7, FABP5, EIF2AK1, RNF213, FER, LIMK2, CPS1, IARS2, SKP1, SEC16A, PSMD14, PDPK1, NUTF2, CLIC1, ARL1, DYRK1A, SRC, MPG, REL, CYCS, TRAF2, USP14, TMA16, STOX2, ADCK1, MAPK3, NEK9, RIPK2, MFAP2, MAP3K11, SF3B6, RAB21, DDX3Y, PHB2, TNK1, UBE2M, YES1, VMA21, G3BP1, JAK1, RPL35A

Column: 1471-2105-12-205-S2.DOC-0-ACAT1
Genes (95): UBA2, OAT, MTDH, RPS14, EIF3G, ALDH9A1, SNX24, VAPA, POLR2L, HSP90AB1, HNRNPH1, AZI2, RPS6KA2, GDI2, MAPK6, ATP5F1D, CSNK1A1, SMC2, RNASEH1, CPSF6, KIR2DL1, RPL36, CNPY2, STRAP, RELA, TAP1, SFPQ, NASP, PRKAA1, COQ8A, EIF2AK4, PSMC1, ZNF346, PSMD2, KRT18, AP2B1, SEC23A, EIF4H, TOMM40, CAMKK2, CSTB, RAB2A, ARPC2, FGFR1, JAK2, G3BP2, DLST, DAD1, TSR1, PDE4A, SYNCRIP, HLA-C, HBA1, PIN1, MCM3, SSRP1, TCF7L2, UBE2V2, FAM110A, VPS13B, GRB2, ECH1, NTRK1, MRPL58, MAP3K2, ERP29, MYL6, MRPL14, SRGAP3, PLK4, RAP2A, LYAR, BRD3, RPL24, MIF, PEBP1, PAM16, PSMA3, NFKB1, LIN28A, DSG1, PRKDC, PCBP1, PTK2, ACTR2, CD81, CDK5, DDX5, TRAP1, GMPS, PFKM, CLIC4, SLC1A5, AHSA1, ADCY5

Column: 1471-2105-12-205-S2.DOC-0-ACAT2
Genes (95): ZNRD2, TAF15, NUDC, REXO2, HNRNPH2, PPIA, MYT1L, KIR2DL2, CACYBP, TP53BP1, ARPC4, LAGE3, DNAJA1, ACTR3, TTLL12, MAP3K3, STRBP, ECHS1, NFKBIB, RPL37A, SLC25A1, RARS1, DFFA, RAB5C, TEAD3, EIF6, LYN, TKT, TAP2, SBDS, AP2M1, PCBP3, GRPEL1, PER1, ALDOA, RPL26, RPS6KA3, CSNK1D, CAPRIN1, JUP, LMNB1, ADK, EIF3H, VPS35, PDE4DIP, FHL1, ESD, MCM4, PSMA6, OTUB1, MLEC, VARS1, PIN4, AIFM1, PTK2B, NCK1, MTHFD1, HCK, EIF2B1, PRKAB1, BTF3, CDK7, MAPRE1, FAM110B, CLK1, B2M, MRM3, GAK, GNB1, PSMC2, SEC63, HMGB2, TRIB3, CRY1, PSMD3, DCK, IGF2BP1, HSPA4L, CTNNB1, SMC3, DSP, SRP14, SNX27, PLS3, MRPL40, PRLR, COMT, UBAC1, RPS16, UBXN1, CD8A, SRSF1, GFPT1, PFKP, ATP5MG

Column: 1471-2105-12-205-S2.DOC-0-ACOT13
Genes (94): SNX3, TRIM2, TLN1, RPL29, PCMT1, NUDCD2, MTHFD2, SRP68, WDR48, MACF1, NLK, EPHB1, TAGLN2, SMC4, UCHL1, PNP, RPA1, CTPS1, EIF2S1, RPS19, DNAJB6, ATAD3B, TEC, RPS9, TTN, RASAL2, PINX1, PFN1, ETFA, PSMC3, PSMD4, DHCR7, DSTN, MRPS16, HNRNPH3, STAU1, HINT1, HSPA5, PPIB, SCRIB, GH1, MCM5, FKBP3, CLPP, LRPPRC, MAP3K4, MARK1, BTK, ALPK3, PRMT1, BANF1, EEF1B2, ATP5PO, STRIP1, SEPHS1, VCP, CAD, LARP1, CAPZA1, KIR2DL3, AIMP1, GNPDA1, UBE2D1, ACVR1, ELP1, ADRM1, RHEB, DCTPP1, NAA10, CDK9, PA2G4, EIF3I, COPB2, CRY2, MLLT1, SFXN1, PSMA7, GANAB, HNRNPA0, APEH, GSK3A, KATNAL2, CDC37, PDHA1, RAB6A, TARDBP, TP53RK, PTPN18, SLC9A1, PRKAB2, RPL38, STRN, NCK2, PER2

Column: 1471-2105-12-205-S2.DOC-0-ACOX3
Genes (95): SDHA, GSK3B, RRM1, SGTA, ACVR1B, WDR5, RPL3, EEF1D, TMCO1, NUDT21, MAGEA1, VDAC1, GAPDH, TESK2, KCTD12, BCAP31, DUSP3, SACK1A, COPG1, CSNK1E, RPA2, PABPC1, SOD2, MTPN, BTRC, SRP72, PSMB1, TUFM, STK16, PSMD6, STRN3, MCM6, UBE2D3, CUL1, CRYZ, TARS1, MAP4K2, SERBP1, DHX36, ATP6V1A, RPLP0, HNRNPL, RPS26, RBBP4, ATF2, LRRC40, PRKCA, MMS19, NCOR2, EPHB2, CAPZB, HNRNPA1, DCUN1D1, IKBKB, PNPT1, DNAJC8, PIP4K2C, ANAPC5, TPM2, LETM1, PDHB, ADSS2, APEX1, NHERF1, MSH2, UCHL5, CLTC, GOLGA4, EWSR1, FRYL, PUS7, CDK1, MARK2, EIF2S3, EIF3J, AIMP2, HSPE1, TRIM28, PFAS, PSMC6, RAB7A, CDKN2A, NME1, PFN2, TALDO1, RHOA, NAA15, HIPK1, PRNP, PPIH, PCNA, GHR, KIR2DS1, CALM1, SND1
